Gene lists read by software from the paper's tables and supplementary files (Rummagene). Names were converted to human gene symbols, whatever the organism studied; row order is not kept.

Genes (199): RBP1 BSG MZT1 TCIM PPIB YWHAH TMEM119 MMP10 ITGB1BP1 HMGB2 CHCHD10 RPN2 IFITM3 ECM1 MMP1 CDKN3 PFKP ADAM12 RGCC CENPW INHBA DEK KPNA2 FGF7 TNFRSF19 MT1E BIRC5 BRI3 EZR LRPAP1 H2AZ1 LDHA CST1 MCM7 MTHFD2 CADM1 HSPB6 IGFBP3 GREM1 FKBP10 PSG5 COL6A3 SERPINF1 RCN3 FKBP7 HMGN2 OXTR ACTA2 CD63 LAMA4 MGP SPON2 AMIGO2 LOXL4 CKS1B SSR4 TXNIP TMEM54 AEBP1 PKIG UBE2C GAS6 CKS2 SFRP1 PTN LYPD1 MFGE8 PBXIP1 TPM1 SERPINE1 NCKAP5 PMP22 CCNB1 SMC4 F2R HLA-A GSN PCOLCE PRDX4 PHF19 TK1 CENPM FN1 IFI27 LY6E TGM2 KCNMA1 TFPI2 CARD16 TUBB4B ATP2B1 TMEM59 PDIA4 LUM ST3GAL5 DKK1 LRRC17 STRA6 HEXB PLOD1 DSP CD9 SEPTIN11 BGN MYDGF RRM2 MMP3 RGS2 PSAT1 CASP1 IFITM2 IGFBP7 CDC20 LRRN4CL CDC42EP3 TUBA1C IFITM1 NAMPT PHGDH COL8A1 NBL1 SUGCT F10 MAGED1 GJA1 TAGLN ISLR FJX1 ITM2B SOX4 SPARC IGFBP5 S100A4 GDF15 MEST CST3 ADM TP53I3 TYMS H2AX P4HA2 CD59 SRPX2 EIF4EBP1 CLDN11 MMP11 H4C3 COL3A1 PLAU CRYAB PDIA6 ZWINT TIMP1 ARL6IP1 HLA-B QPCT VCAN KRT18 HSP90B1 TMED3 PAMR1 EPAS1 CNN1 CYBA MAD2L1 TMBIM6 SMS PCLAF UBE2S WFDC1 TIMP3 CTSB STC1 MT2A B2M PDPN MT-ND5 WLS RFLNB RPL39L COL12A1 DTYMK RPL22L1 MGST1 CRABP2 DCN SERPINH1 RAMP1 TGFBI ERGIC3 CTSK PTTG1 EIF5A LGALS3BP UBE2T DUSP6 NEK7 PRXL2A HLA-C
Column: 42003_2022_3541_MOESM6_ESM.xlsx-Sheet1-Supplementary_Data_3_Differential_gene_expression_analysis_in_cells_from_cluster_2_to_all_other_cells
Caption: all remaining cells found 707 DEGs (Supplementary Data 2), and cluster 2 (Supplementary Data **3**)  Supplementary Data 3

Genes (239): BIRC5 EMP2 NUF2 MFGE8 RPA3 SERPINE2 CENPX PLP2 TRIP13 HSP90AA1 TUBA1B IFITM2 SGO2 AKAP12 ACTA2 PIMREG HSPD1 PTGES3 S100A10 HMGB2 ASF1B TOP2A PGP CALD1 HNRNPA2B1 KNSTRN HNRNPH3 MAD2L1 CDCA5 PSAP PNRC1 ZFP36 TP53I3 DEPDC1 MKI67 RRM1 CKLF GTSE1 CDKN3 HNRNPAB ANLN ID3 JPT1 PCLAF CACYBP TMEM106C ENDOG CEMIP H2AZ1 RARRES2 NUSAP1 RBP1 SAC3D1 CDC20 PHF19 MCM5 PAMR1 TIMM10 RAN FOSL1 DUT RFC2 SIVA1 EBNA1BP2 MDK GINS2 DTYMK CXCL8 AURKA PA2G4 CENPM FCGRT HMGN2 FABP5 H2AZ2 ITM2B PRC1 BUB3 SOX4 LUM ENO1 CENPE CDKN2D HMGB3 PCNA NRGN DNAJC9 PSRC1 SNRPA1 GSN SMC4 EXOSC8 APOE MCM7 DEK SLC25A5 CDCA8 PKMYT1 TK1 GJA1 STMN1 C11orf96 DYNC2I2 FEN1 TUBG1 SRSF3 LSM2 HMGB1 TROAP MZT1 DLGAP5 CCT5 LSM3 SNRPG KIF20B COMMD4 THBS1 H4C3 CENPK IGFBP7 EIF5A RRM2 LSM4 KCNMA1 CCNA2 RPL39L SNRPD1 ARL6IP1 RUVBL2 SMS ZWINT NUDT1 DDX39A DNMT1 FBL ASPM KIF22 CHI3L1 MGP HNRNPD CENPW POLD2 SHCBP1 WFDC1 UBE2S KIF23 RANBP1 NUPR1 FOXM1 TEX30 SGO1 UBE2C CCNB2 CTSK CCN2 LBH TACC3 PAICS POC1A COL3A1 H2AX CKAP2 MAD2L2 TUBB4B SELENOM ALDH1A1 DHFR MYBL2 HMMR CENPF CCNB1 CLSPN GRN LRR1 NASP COL1A2 TOMM40 PSIP1 MMP11 TMPO PTTG1 SMC2 FTH1 ANTXR1 KIF2C CDCA3 CEP55 CENPN CBX5 PTGDS KPNA2 CDK1 RPL22L1 CKS2 IGFBP5 PARP1 HTRA1 WNT2 TUBA1C SPC24 CENPH TUBB PLK1 FILIP1L C1S AURKB YWHAH GGH SPON2 ANP32E PLAU TYMS MXD3 CENPU LSM5 SPC25 LDHA CKS1B UBE2T MT2A TPX2 SSRP1 MT1E ANP32B SACK1D USP1 IFITM3 CENPA CDC25B SRSF7 CCDC34 NUCKS1 RACGAP1 CDT1 GMNN RGCC BCL2L12 SNRPB PBK
Column: 42003_2022_3541_MOESM7_ESM.xlsx-Sheet1-Supplementary_Data_4_Significantly_different_gene_expression_between_cluster_0_and_cluster_1
Caption: a log fold change (logFC) > 0.25 and adjusted p value < 1 × 10−**4**  Supplementary Data 4

Genes (242): MAD2L1 MCM7 GRN ASF1B SAC3D1 TUBA1B CRABP2 PCNA BIRC5 UBE2C ANTXR1 LBH CACYBP RAN LGALS3BP PLK1 MMP11 ZFP36 TUBB4B ALDH1A1 FOXM1 GINS2 DHFR PTGDS ANLN TMEM59 TUBG1 ENO1 CENPK CARD16 GSN SLC25A5 EIF4EBP1 SSRP1 RAMP1 CDKN2D CST1 RRM1 CENPF KIF22 ITM2B SGO1 PSAP H2AZ1 QPRT RACGAP1 DEK LUM MT2A PHF19 SPDL1 LY6E PBK CKS2 KPNA2 BCL2L12 LSM5 PSRC1 LRPAP1 CEMIP PA2G4 PKIG CENPM COL8A1 MZT1 IFI27 MARCKSL1 HMGB2 PRXL2A CDC25B PAMR1 IGFBP7 DNAJC9 TACC3 DTYMK SNRPD1 HLA-A RANBP1 SPC25 MKI67 PTTG1 MT1E AURKA HMGB1 FOSL1 GJA1 MAD2L2 CDK1 RPL22L1 PCOLCE GMNN CCT5 ASPM KIF23 TIMM10 PKMYT1 KCNMA1 CKS1B CENPH DEPDC1 PLP2 GTSE1 CCNB1 CCNB2 CDCA3 PCLAF CBX5 TROAP CCNA2 HMGN2 TK1 SMS CDKN3 SPC24 FKBP7 SHCBP1 KRT18 NRGN SACK1D TMPO FILIP1L PDPN HMMR TUBA1C JPT1 CLSPN EXOSC8 NUF2 TPX2 H2AZ2 YWHAH TUBB H2AX DUT UBE2S COL3A1 TOP2A CENPU DCN FEN1 MFGE8 CBR3 TYMS SSR4 ZWINT CTSB LOXL4 TCIM PLD3 TEX30 S100A10 IFITM2 ARL6IP1 SERPINF1 USP1 RFLNB PIMREG USP53 ISLR CTSA MCM5 DLGAP5 RPA3 SGO2 HMGB3 DNMT1 DIO2 MXD3 H4C3 EZR CENPA RRM2 LSM4 MMP1 RBP1 FCGRT RPL39L MGP ITGB1BP1 CCN2 ANP32E S100A4 CHCHD10 AURKB HLA-B SERPINE2 CCDC34 PRC1 AEBP1 LDHA NUSAP1 CHI3L1 NUCKS1 CENPX PAICS STMN1 CENPW SNRPB TRIP13 KNSTRN BUB3 GDF15 MMP3 KIF2C CENPE CDCA8 MYBL2 UBE2T CEP55 DKK1 MGST1 POC1A CENPN COL12A1 SMC2 POLD2 PFKP ODC1 DYNC2I2 TUBB6 ANP32B FKBP10 EBNA1BP2 CDC20 CTSK TOMM40 RGCC DDX39A CKAP2 CST3 MMP10 CDCA5 SMC4 HLA-C EIF5A SPARC TFPI2 B2M KIF20B IFITM3 SPON2 SOX4
Column: 42003_2022_3541_MOESM8_ESM.xlsx-Sheet1-Supplementary_Data_5_Significantly_different_gene_expression_between_cluster_1_and_cluster_2
Caption: that underlie these cluster differences (Fig. 2a). Setting a log fold change (logFC) > 0.2**5**  Supplementary Data 5

Genes (691): PSMD14 SLC25A5 COPS3 BNIP3L ILF2 RARRES2 HLA-A MMP2 TMEM237 CHCHD3 PRELID1 CENPV HPRT1 PSMC3 CDKN2C MAD2L2 ENDOG CDKN3 TUBA1C CRYAB CDC45 TPI1 PRDX5 TUBA1B HNRNPDL EIF2S1 SERPINF1 PRSS3 CENPK SACK1D DDX39A DAZAP1 COX8A HSPD1 RANBP1 FLOT1 CENPA PLD3 PLK1 RNF26 PALLD OIP5 RFC4 PTGDS SRSF1 TYMS MRPL18 SULF1 TAGLN2 CYC1 LBH GJA1 TMSB15A NETO2 CNRIP1 POLA2 HSPB6 MCM5 CDCA8 CTSK UBE2N PTTG1 HINT2 FUS ATAD2 PKM DEK CNBP ZDHHC12 FARSB KIFC1 UBE2T CYSTM1 CHI3L1 SMAGP MRPL14 XTBD1 ORC6 FTL CHAF1A FILIP1L RRP36 ARHGAP22 IGBP1 GGCT TFDP1 BOLA3 ACTA2 ANP32E SRSF7 RUVBL1 MMP3 MRPL12 SRSF3 DLGAP5 CTSF H2AX NSMCE4A SLBP LPP SMC2 ICMT HNRNPA1 ADRM1 DUSP1 TMX2 GRN HNRNPR HSP90AA1 ANTXR1 WNT5A HMGB1 MCM7 BRIX1 PSMA7 TCEAL4 EIF1AX LRR1 RMI2 CLIC1 SNRPE SKA1 CCT5 NUDT1 MEA1 SRRM1 CMSS1 MRPL3 CTSA ID3 RRP7A VPS29 JPT2 PAMR1 PPIH AURKA GRPEL1 RFC2 TPM3 MFAP4 BGN DCTPP1 CLSPN TUBB4B TGM2 TPRKB SMC1A FIBIN PIMREG ECT2 CD55 CMC2 DONSON MFAP2 MFGE8 BIRC5 MCM4 LGALS3BP XRCC5 RPA1 SNRNP25 SMS NHP2 NR4A1 RRM2 COL4A1 GPATCH4 COMMD6 RAN G3BP1 CEP55 HNRNPM POSTN MRTO4 TEX30 HNRNPH1 SH3BGRL BANF1 ADAM12 C1R ANP32B BUB3 TXNDC12 ITGB1BP1 DCN SGO2 HSP90AB1 CDK4 ACAT2 FBL VRK1 RPL22L1 DDX21 SRM PDAP1 GCSH RPA2 PPP1R14B TOP2A IGFBP6 MRPL52 SPDL1 IFITM3 TMEM160 TACC3 NCAPH2 GPN3 LSM6 MMP11 NUDT21 COPS6 NOP56 PGP MRPL24 PFKP GSN PRADC1 PDPN ITGAV TGFBI PSIP1 TCP1 CDKN2D HMGA1 TUBB6 GSPT1 ANGPTL2 CDCA4 DDX46 RANGAP1 EMP2 SVIP SCARA3 RHEB CCT2 ILF3 MCUB SRP9 MCM3 CENPF MYL9 INHBA EMG1 ITM2B COX7A1 FN1 YWHAH ZWILCH RAD23A EBP WNT2 TIMM50 CBX1 NOP16 ACOT7 SNRPC SKA2 ANAPC11 NUCLEOLIN FOSL1 IFRD2 LYAR CCNB2 RPP30 ATP5MC1 ERH REEP4 NHERF2 ATAD3A MRPS34 TAGLN TPX2 CDK2 CDCA3 CSE1L LY6K PRR11 NRM CDT1 HDGF SERPINE2 H1-10 NUDCD2 NTMT1 MAGOHB GMNN PKMYT1 NR2C2AP XRCC6 SAC3D1 QPRT ACTL6A DHFR HNRNPH3 ARHGDIA CDC25B TUBG1 MTHFD1 PXMP2 PLAUR C11orf24 SNRPN ITGB3BP TRIP13 LMCD1 KIF4A PSRC1 SIVA1 CTSD LMNB2 NDC80 SFPQ PBK RACGAP1 HNRNPF PTK7 FKBP4 COL4A2 FANCI CST1 GLO1 NUPR1 KIF2C SERPINE1 AURKAIP1 RBP1 VCAN IGFBP5 SAE1 RNPS1 H2AZ2 GINS2 SHCBP1 FBXO5 SNRPB NOP58 PAXX HELLS NSD2 PLGRKT PSMD2 DRAP1 CD320 CIP2A USP53 RAD51AP1 HNRNPD NQO1 POP7 C1orf198 CENPE S100A10 DTYMK EXOSC9 CYCS KIF23 HMGB3 SPC24 CKS2 CEP15 C11orf96 DUT MAD2L1 SNRPF PAFAH1B3 COL1A1 ARL6IP1 DAB2 MRPL17 CNIH4 PTGES3 PCMT1 SUPT16H TCF19 SNRPG GPNMB HTRA1 FEN1 PSMB2 USP1 TTC3 DYNC2I2 C1S TMEM109 RNF126 POC1A LRRC59 CARHSP1 DNMT1 HJURP MARCKSL1 C12orf75 EIF5 COQ2 ARL6IP6 KIF22 CEBPD SPC25 SNRPA1 MAGOH SNRNP40 CKS1B CXCL8 RBM8A EFEMP2 MT1E PSMB3 NCAPD2 STOML2 EIF3E LSM5 BCL7C ASF1B ADISSP TMEM97 MRPL57 ANLN SAT1 PNRC1 CENPN KRTAP1-5 CENPX PA2G4 CENPH SPON2 ADAMTS5 CCT4 FCGRT PCLAF C9orf40 NRGN TMEM106C THOP1 CENPW CITED2 NNMT CCT7 WDR54 MIS18A PSAP SLC2A4RG EBNA1BP2 ADK TOMM40 EZH2 ZFP36 SNX5 ITM2C PPP1R35 EWSR1 DKC1 POLR3K NUF2 UBE2C PAICS COL3A1 EZR CENPU APOE PLAT SNRPA COMMD4 H2AZ1 LSM2 HSPE1 NUDC CHCHD10 PLAU MGP SRSF2 CCNA2 AURKB DBF4 RFLNB PSMC5 UQCC3 LSM4 EIF4A1 LUM TRIB1 GTSE1 CEMIP MT2A PSMG1 CALM2 BCL2L12 FN3KRP DHRS3 NME1 NASP CCDC34 FTH1 UHRF1 ODC1 MXD3 PLP2 TROAP PRMT1 ARHGAP11A IGFBP4 CALM1 PPIF HMGB2 EEF2 RPA3 DCXR FH CKAP2 NOL7 GALE RGCC TP53I3 WFDC1 SMC3 UBE2L3 KCNMA1 SERBP1 MRPL51 RFC3 EXOSC3 HMBS THBS2 POLD2 KIF20A ASPM SMC4 CKLF RBMX SPOCK1 SOD3 MYBL2 THBS1 LMNB1 HNRNPA3 NAP1L4 H4C3 UQCC2 PDCD5 LSM3 KPNB1 SYNPO2 HYI MZT1 EIF5A EEF1E1 PPP1CA SET AXL FGF7 MYLK CRIM1 NCAPG NREP ARID5B KPNA2 GMPPB TECR POLR2H GGH CBR3 BTG3 MELK SNRNP70 SGO1 IGFBP7 COL12A1 PSMD11 DNAJC9 ARPC5L IKBIP FOXM1 RPL39L SNRPD1 STIP1 EMC9 STMN1 EXOSC8 PPM1G HAUS1 HAT1 MDK CCN2 RAD21 SPAG5 UBB LRP1 HIRIP3 PIM1 GABARAPL1 JUNB CKAP2L RRM1 DIAPH3 HAUS8 IFT25 CLIC3 SMTN EEF1A1 MAP1LC3A SOX4 PIN1 IFITM2 NUSAP1 HMMR GSTO1 LIG1 POLE3 SDC1 GREM1 MKI67 DEPDC1 PFDN2 ENO1 NUCKS1 UBE2S PSMA3 TEDC1 ALDH1A1 SURF4 CENPM GLRX3 HRAS ATP5F1B KIF20B ACYP1 NUDT15 ZWINT CCT6A CALD1 GTF2A2 CBX5 CDCA5 COL1A2 HMGN2 TM4SF1 SNRPD3 TNFRSF12A RUVBL2 HNRNPAB LDHA JPT1 KNSTRN PRC1 MRPL15 CTNNAL1 SKA3 UFD1 RHNO1 CDC20 FABP5 CCNB1 MRPS16 VBP1 HNRNPA2B1 PTMA AKAP12 EIF4A2 HMGN3 HTR2B PHF19 PRPS1 CNN1 YWHAQ SYNCRIP IGFBP3 PTBP1 CDK1 NR2F1 TMPO TIMM10 TK1 RBBP7 SSRP1 NCAPH YPEL5 PARP1 PSME2 PSMC3IP RPL34 MND1 NUP37 CALM3 C1QBP PCNA NPM1 CACYBP CDC6 TUBB VDAC3 SELENOM SDF2L1
Column: 42003_2022_3541_MOESM4_ESM.xlsx-Sheet1-Supplementary_Data_1_Differential_gene_expression_analysis_between_Cluster_0_and_all_other_cells
Caption: 2a. Setting a log fold change (logFC) > 0.25 and adjusted p value < **1**  Supplementary Data 1

Genes (952): DNAJC9 SERPINE1 NXT1 NSMCE4A SNRPD1 CCND3 MINDY2 DKC1 SAE1 JPT1 ZDHHC12 HELLS MCMBP ZFP36L1 GSN FN3KRP BIRC5 NDC80 MIS18A RCC1 SAT2 CKAP2 ICMT TP53I3 HADH NIBAN2 SCARA3 NHERF2 CLIC1 YPEL5 BBLN RFC5 PGAM1 DDX21 HMGB1 ATP6V0E1 LIG1 SPARC COL5A2 TMEM18 TUBB4B CXCL8 VAMP5 CKLF TPP1 CYCS NOP58 CARHSP1 GTSE1 PRDX3 VPS29 PLAT RAC2 PBK SGO2 POP7 MCM3 RARRES2 TMEM106C SRM PCMT1 ANTXR1 PNRC1 DSN1 NTMT1 VDAC1 DDAH2 PIN1 LOX HNRNPR ARID5B PLAU COX7A1 TEDC1 EIF1AX DAZAP1 CCN2 SULF1 STMN1 COPRS ADAM12 MT2A CBX3 LRRC59 PPP1CA TMEM59 PARP1 FOXM1 HNRNPK IRAG1 NUSAP1 NREP WNT2 RBM8A COA1 ITM2B NCAPH HNRNPDL IGFBP5 MTHFD1 IMP4 CENPS EBNA1BP2 PAXX DUSP1 C1QBP DRAP1 TIMM50 POC1A PRPS1 DBI HMGN2 ITM2C MRPL37 WFDC1 PLK1 MFAP4 SACK1D RGCC POLA2 MT1E KCNMA1 TFDP1 PSMC5 CENPM AURKAIP1 PPP1CC UHRF1 DEPDC1 NUCKS1 THBS2 SAC3D1 MRPL18 COL4A2 DHRS3 RRP36 ERLIN1 CENPF MRPL51 PDPN RFC4 DONSON RUVBL2 CITED2 LTBP2 DYNLT2B LY6K ATAD2 SF3A3 SMTN ARHGAP22 CTSK FEN1 RRP7A POLD2 USP53 UBA2 TYMS MKI67 HMGA1 GGCT NELFE PRR11 GLO1 PFKP TFAM MND1 COMMD4 SMC4 MDK RHNO1 ZFP36 SNRNP70 GJA1 SPAG5 TMEM14B LGALS3BP ORC6 POLR1G FTH1 TEDC2 CHI3L1 SET CALM2 RBP1 NPM1 VRK1 EEF1A1 PRSS3 SRSF7 MRPL17 TPI1 HEXA RALA KIFC1 ERH TAGLN VAT1 IGFBP6 SVIP NNMT HNRNPD PAPPA PBXIP1 NCAPH2 PFDN2 ATP6AP2 ALDH1A1 SYNGR1 PALLD HMGB2 GPNMB ANAPC11 HNRNPA2B1 C11orf96 GMPS IFT25 RNASEH2B KIF22 FILIP1L EMP2 CENPU PSMG3 PGP CDCA2 SNRNP40 MCM6 VDAC3 SLC2A4RG MYL9 UBE2N GPATCH4 RUVBL1 CARD16 ITGB1 TCEAL8 LSM4 KNSTRN PTTG1 TPX2 KIF11 TK1 HLA-B TUBA1C FKBP7 ANGPTL2 COL6A3 GSTO1 MRPS7 HDGF GEMIN6 UBE2C TOMM5 CHCHD2 TMPO ANXA2 EIF4B PSMD1 CDT1 SNRPA1 NR4A1 SRGN CTNNAL1 LYAR ZBTB20 AHSA1 EZH2 GPSM2 JUP FKBP4 FOSL1 CENPK HNRNPU EIF2S1 ACOT7 RHEB CEP55 BARD1 NSD2 PIM1 MAD2L2 EIF4A1 ITGB1BP1 GABARAPL1 UQCC2 SRSF9 HSP90AA1 PPIF HNRNPA1 YIPF3 CNRIP1 CIP2A TMEM109 MMP11 ODF2 FABP5 WDR54 HSPB6 GMPPB FANCD2 MXRA8 UPF3B HRAS USP1 FH FN1 WIPI1 ECH1 HSPE1 HNRNPH3 LAMP1 MAPRE1 ILF2 C9orf40 PCNA BOLA3 TCEAL4 PFN1 CHCHD10 FBL DBF4 AIMP2 H1-10 CD24 SRSF2 MAD2L1 SDC1 HNRNPM MGP RPL34 TACC3 KIF20B HNRNPAB TCF19 CCT5 ECT2 FGF7 SURF4 PPP2CA ATAD3A ID3 LRP1 PAM TTC3 PTK7 SMS NIP7 ASPM PA2G4 RPS27L HSPA9 ANP32B TOMM34 MCM2 POLR2D UFD1 POSTN PAMR1 NASP SLIRP DUT TIMM10 SMC3 RFC2 CKAP2L SPC25 NUDC NOL7 HTR2B IFI27 PBX1 CDKN1A KLF10 MRPL22 ADAMTS5 CCT7 ACAT2 SLC25A10 NETO2 MARCKSL1 PTMA B2M SUPT16H POLE3 SYNCRIP ELP5 ABHD11 HAUS1 RAB13 BUB3 ITGAV FKBP10 TEX30 KIF20A NPC2 PSAP UQCC3 CKAP5 PHF19 KPNB1 DLGAP5 RABAC1 SCG5 CDC20 SLBP TCP1 FARSB CNN1 FCGRT MRPL58 RASSF1 AXL TIMCC RBM17 LITAF RACGAP1 MRPS11 IFITM1 XRCC5 TROAP MZT1 DEK CENPN COPS3 CDK2 PRPF31 HINT2 PTBP1 NUCB1 IFITM2 ASAH1 EXOSC2 SMC1A SH3BGRL CCDC86 LSM6 PSMB2 ARL6IP1 MXD3 SPOCK1 NUP37 CCT4 CTSA SNRPF NHP2 CTPS1 KIF2C PPP1R35 C11orf68 MMP2 G3BP1 RAD51C CHCHD3 EIF4A2 MAGOH RAB8A SYNPO2 ARPC5L SNRPD3 MFGE8 TAGLN2 GLRX3 IGFBP4 COA4 UBE2L3 EXOSC9 DDX39A PSMD7 ISG15 CRYAB BTG3 ACYP1 WBP11 TIMP2 MYLK NCAPG NEK2 MTCH2 POP5 NAP1L4 RNPS1 CDC25B C1orf198 LPP SERF2 AEBP1 UBE2S C12orf75 SPDL1 PSMD2 CDKN3 NUDT21 SPC24 KPNA2 PDCD5 HAUS8 PHB1 SFPQ CDK4 ANAPC15 HLA-C SPON2 HNRNPA3 MRPS34 PLGRKT RPA2 LSM2 FBLN5 FAM111A DTYMK RAD21 CSE1L RFC3 FUS LUM ENDOG JPT2 IRAK1 NCAPD2 RPA1 SF3B4 NOP16 TPRKB MRPL13 LMCD1 BNIP3L EMG1 TM4SF1 SGO1 PPM1G MRPL3 PKM KRABD1 CCNA2 MRPL57 CLSPN SOD3 TNFRSF12A TOMM40 S100A10 SLC43A3 HNRNPH1 SNRPA H4C3 THOC3 IKBIP C1S CCNB2 NR2C2AP SPCS3 PDAP1 EMC9 GDF15 CENPV INHBA CKS1B NUDCD2 CDCA3 TM7SF2 PCDH18 IFI6 HMGB3 MRPL15 H2AZ1 OIP5 DNAJC8 NID1 ZNF511 PLP2 POLR3K SNRPG MRPL11 HLA-A HNRNPF MCM4 PSMG1 MYBL2 IL32 RAD23A ENO1 GGH HSPD1 VBP1 SRSF3 ADM CYC1 HMGN3 ADK COL4A1 LSM5 CACYBP TPM3 CEBPD NUF2 RBM14 CTSF HAT1 EEF2 ANLN TARBP2 TMEM237 CBFB SKA2 TUBA1B CEMIP PSIP1 CBR3 ILF3 GSPT1 JUNB EWSR1 EIF6 SRP14 CALD1 TXNIP PSMC3IP QPRT NOLC1 ADISSP MAGOHB MRPS16 CALM1 NANS CMC2 PRELID1 GCSH REEP4 MRPS2 PPIH THOP1 MCUB PRMT1 PRADC1 ATP5MC1 SMC2 PRXL2A PSMA7 YWHAQ CLMB TUBB6 CENPW LDHA STIP1 SERPINE2 HTRA1 PKMYT1 NUP62 PPP5C RFLNB ARHGAP11A LSM3 SRRM1 COMMD6 TOMM7 DYNC2I2 XRCC6 CDCA5 GINS2 PTGES3 PCOLCE PSMA3 PHF5A PPP1R14B IFRD2 H2AX NME1 SUMO3 RMI2 GRN COL3A1 LRR1 HSPA8 TUBG1 EZR GULP1 MRPL12 RAN BCL7C SRP9 MAGED2 MT1X SHCBP1 A2M RNASEH2C CEP15 CENPH TMEM97 EMC8 CDCA4 PNN CCNB1 SDF2L1 HIRIP3 PRKDC GALE WNT5A CENPX CST3 NUDT1 RPA3 PPIC SIVA1 PLAUR EIF5A ZWILCH CTSB DCTPP1 UQCRB TXNDC12 PDGFRB GTF2A2 EFEMP2 EIF5 PIMREG LBR RRM2 PAICS CNBP EXOSC8 CALM3 TCIM TRIP13 TOP2A SELENOM CMSS1 TUBB CBX1 CENPA NUPR1 MAGED1 BCL2L12 SERPINF1 COL12A1 XTBD1 RANGAP1 MCM7 PKIG PPIL1 ARHGDIA AURKA NQO1 SERBP1 CYSTM1 PRC1 UTP18 LRP10 COX8A MIS18BP1 ZWINT PTGDS HPRT1 CHAF1A POLE4 SKA1 PRDX5 CNIH4 DIO2 COL1A1 RSRC1 MRPL14 MRTO4 RRM1 CDC6 BEX4 SRSF1 DCXR NR2F1 HMMR NRM CTSD CD320 FBXO5 DCN CBX5 COL8A1 ECI2 STOML2 LAPTM4A KIF5B IGFBP3 CDK1 H2AZ2 DIAPH3 RAD1 GRPEL1 PRPF19 UACA EMC10 ODC1 GMNN DDX46 MELK CKS2 GOT1 TMEM160 EIF3E AKAP12 DNAJC4 PAFAH1B3 PSMD14 CD55 AK2 ACD EIF4A3 YWHAH NRGN TMEM98 PHGDH LBH SOX4 UBB YEATS4 PITHD1 A1BG TGM2 CDC45 MRPL24 APP TRAP1 SNRPN TMSB15A BOP1 RBBP7 PSMC1 ZFAND5 SLC25A5 SNRPE RTL8C NOP56 HMBS FANCI BANF1 FHL2 MEA1 FLOT1 ADRM1 SNRPC LMNB2 HJURP CDCA8 DAB2 PSRC1 NUDT15 POLR2H DHFR THBS1 SMAGP UBE2T ARMC9 CLIC3 EBP LAMP2 SUN2 MFAP2 RBMX CDKN2D KRTAP1-5 EXOSC3 AAAS SKA3 TECR APOE NCAPG2 ITGB3BP ANP32E ATP6V1G1 GTPBP4 PLD3 ASF1B SNRPB CCT6A RPL39L CCDC34 MAP1LC3A RNF26 CENPE NICOL1 GPN3 GREM1 ISLR DNMT1 RAD51AP1 SSNA1 PSME2 RPL22L1 RNF5 GAR1 PAK1IP1 UBE2I CCT2 BRIX1 AURKB PCLAF COPS6 SOCS3 IGFBP7 C1R COQ2 SAT1 RPP30 F10 LMNB1 COL1A2 MXD4 TRIB1 PXMP2 RRP1 RNF126 FAP EIF4EBP1 ACTL6A ZMAT3 PSMD11 TMX2 SSRP1 SIGMAR1 KIF4A KMT5A HSP90AB1 RAMP1 KIF23 C11orf24 CENPQ PSMB3 SSR4 MRPL52 SNX5 UCK2 NCAPD3 PRPS2 LGALS3 SNRNP25 EEF1E1 OXCT1 RANBP1 FANCG FTL NUCLEOLIN ARL6IP6 ACTA2 IFITM3 ATP5F1B MCM5 CDKN2C GAPDH PSMC3 MRPS18C ELOC EIF4E IGBP1 BUB1 HYI
Column: 42003_2022_3541_MOESM5_ESM.xlsx-Sheet1-Supplementary_Data_2_Differential_gene_expression_analysis_between_Cluster_1and_all_other_cells
Caption: We next examined the differentially expressed genes (DEGs) that underlie these cluster differences (Fig. **2**)  Supplementary Data 2

Genes (17): CST1 HSPB6 MMP1 MMP3 SPON2 S100A4 KRT18 PLAU RAMP1 MMP10 CNN1 CARD16 IGFBP3 IGFBP5 GREM1 PRXL2A ACTA2
Column: 42003_2022_3541_MOESM9_ESM.xlsx-Sheet1-Supplementary_Data_6_Significantly_different_gene_expression_between_cluster_0_and_cluster_2
Caption: the two other clusters. A similar spatial resolution was observed for UBE2S (logFC = 1.**6**)  Supplementary Data 6

Paper: PMC9209414
